Source: Rummagene, which extracts columns of genes from supplementary tables. Genes are given as human symbols even where the study used another organism, and not in the table's order.

Genes (33): AKT1, AKT3, ARID1A, ATM, CTCF, CTNNB1, DICER1, EP300, ERBB2, ESR1, FBXW7, FGFR2, FYN, KRAS, MAX, MLH1, MSH6, MYCN, NFE2L2, NRAS, PIK3CA, PIK3R1, POLE, PPP2R1A, PTEN, PTPRD, RASA1, SF3B1, SMAD4, SOX17, SPOP, TP53, TP63
Column: Table1.xlsx-Sheet1-Table_S1_Screening_of_POLE_high_frequency_mutation_loci_in_Endometrial_Cancer

Paper: PMC11808158
